Paper: PMC4415518
Source: Rummagene, which extracts columns of genes from supplementary tables. Genes are given as human symbols even where the study used another organism, and not in the table's order.

Column: v1.xml--Reportedgene
Genes (107): ABI3BP, ABL2, ACKR1, ACO1, ACTL9, ADCY3, AGFG1, ATG3, BTNL2, C11orf71, CARD11, CCDC80, CDH13, CDK2, CLEC16A, COL22A1, CPS1, CRCT1, CRIM1, CROCC, CTNNA3, DENND1A, DENND1B, DOCK10, EFR3B, EMSY, EMX2, ENTPD6, EPS15, FCER1A, FLG, GAB1, GLB1, GLI3, GPSM3, GSDMA, GSDMB, HLA-A, HLA-C, HLA-DOA, HLA-DPB1, HLA-DQA1, HLA-DQA2, HLA-DQB1, HLA-DRA, HLA-G, HPSE2, ID2, IGSF3, IKZF4, IL12RB1, IL13, IL18R1, IL2, IL2RB, IL33, IL33R, IL4R, IL5RA, IL6R, KLHL5, LPIN2, LPP, LRRC32, MKLN1, NCF4, NDFIP1, NOTCH4, OPRK1, OR6X1, ORMDL3, OVOL1, P2RY2, PBX2, PCDH20, PDE4D, PKDCC, PRKCQ, PRKG1, PSAP, PYHIN1, RAD50, RORA, SCG3, SEMA6A, SLC22A5, SLC24A2, SLC30A8, SMAD3, SPATS2L, SPMIP3, SUCLG2, SYNPO2, TBXT, TLN1, TMEM108, TNXB, TSBP1, TSLP, UPK3A, WWP2, XPR1, YES1, ZBTB10, ZNF365, ZNF665, ZNF71
